Paper: PMC7758463 (part 2 of 2)
Source: Rummagene, which extracts columns of genes from supplementary tables. Genes are given as human symbols even where the study used another organism, and not in the table's order.

Column: Table_9.XLSX-Table_S9-Supplementary_Table_S9_Autism_spectrum_disorder-related_genes_of_differentially-expressed_genes; Table_13.XLSX-Table_S13-Supplementary_Table_S13_Summary_of_overlap_analysis_with_other_autism_spectrum_disorder_model_and_or_human_patient_altered_genes
Caption: (Yates et al., 2020) and Mouse Genome Database (The Jackson Laboratory; Bult et al., 201**9**)  Click here for additional data file
Genes (50): CDKN1B, KDM5B, CD38, PTPRC, BIRC6, SYN3, MYH4, MBOAT7, LPL, TRAF7, EPS8, CNTNAP3, TRPM1, ANKS1B, GRM7, ITGA4, PXDN, CCDC88C, ZMYND11, LRBA, LEO1, GATM, LRFN5, PDE4B, CX3CR1, EGR2, CDK13, TBC1D5, KANK1, GRIK2, DOCK10, CD276, CACNA2D1, PRKN, CDH10, CUX1, DYDC2, PATJ, FOLH1, ANKRD11, NOS1AP, GABRG3, ALDH1A3, RPP25, CAMK2B, CACNB2, CHRM3, ADK, PRKD2, PRUNE2

Column: Table_12.xlsx-S12A-Table_S12A_Human_high_risk_de_novo_mutation_target_list_Satterstrom_et_al_2020
Caption: studies of three other psychiatric disorder models and human subjects with ASD (Figures 9B–F, **Supplementary Tables 12**)  Click here for additional data file
Genes (102): GIGYF1, DYNC1H1, SYNGAP1, PTEN, SHANK2, SATB1, SCN1A, PTK7, MED13L, DEAF1, HECTD4, CHD8, KMT2E, PAX5, NSD1, TRIP12, FOXP1, NUP155, SPAST, ANK2, ASH1L, TM9SF4, TCF7L2, SIN3A, SRPRA, EIF3G, CTNNB1, NRXN1, CHD2, GRIN2B, DYRK1A, NR3C2, PHF21A, IRF2BPL, KDM6B, DPYSL2, TBR1, UBR1, STXBP1, RAI1, TLK2, FOXP2, HDLBP, SCN2A, LRRC4C, ELAVL3, SKI, CORO1A, ADNP, SETD5, ZMYND8, RFX3, AP2S1, MKX, POGZ, DNMT3A, TBL1XR1, CELF4, KMT5B, MBD5, KCNQ3, TCF4, TEK, PHF2, PPP2R5D, WAC, GABRB2, BCL11A, NACC1, KIAA0232, ANKRD11, LDB1, KMT2C, DIP2A, KDM5B, PPP1R9B, TRAF7, PPP5C, SHANK3, MAP1A, NCOA1, TAOK1, SLC6A1, CREBBP, GFAP, VEZF1, TCF20, GRIA2, TRIM23, GNAI1, PRR12, RORB, DSCAM, MYT1L, PHF12, GABRB3, SMARCC2, KCNMA1, ASXL3, CACNA2D3, CACNA1E, ARID1B

Column: Table_12.xlsx-S12A-Unnamed_1
Caption: studies of three other psychiatric disorder models and human subjects with ASD (Figures 9B–F, **Supplementary Tables 12**)  Click here for additional data file
Genes (101): SHANK3, LDB1, CHD8, PRR12, GRIN2B, KCNQ3, TRIM23, NACC1, CELF4, PPP1R9B, PTK7, CREBBP, MYT1L, NCOA1, GABRB2, RORB, POGZ, TBL1XR1, TRIP12, CACNA2D3, DPYSL2, SYNGAP1, DIP2A, GIGYF1, DYNC1H1, ASH1L, KMT2C, ELAVL3, DNMT3A, TAOK1, NSD1, SMARCC2, SETD5, GNAI1, VEZF1, PPP5C, SCN2A, ANKRD11, DEAF1, LRRC4C, AP2S1, ASXL3, GABRB3, TLK2, PHF21A, STXBP1, EIF3G, GFAP, KDM6B, TCF4, SPAST, MKX, KDM5B, CORO1A, DYRK1A, ADNP, TBR1, CHD2, MED13L, NUP155, SLC6A1, ANK2, ARID1B, GRIA2, TCF7L2, DSCAM, CACNA1E, SHANK2, KMT2E, KMT5B, BCL11A, WAC, TCF20, ZMYND8, KCNMA1, TM9SF4, FOXP2, TEK, RAI1, PHF2, SATB1, NR3C2, SRPRA, MBD5, SIN3A, SCN1A, CTNNB1, HDLBP, PHF12, FOXP1, TRAF7, UBR1, RFX3, PAX5, PPP2R5D, PTEN, HECTD4, NRXN1, SKI, IRF2BPL, MAP1A

Column: Table_12.xlsx-S12D-Table_S12D_ASD_related_gene_which_included_in_DEGs_of_E15_MIA_Rat_Brain_transcriptome_Oskvig_et_al_2012_Lombardo_et_al_2018
Caption: studies of three other psychiatric disorder models and human subjects with ASD (Figures 9B–F, **Supplementary Tables 12**)  Click here for additional data file
Genes (539): SLITRK5, SEMA3F, MCPH1, FOXG1, EPC2, DNER, KPTN, CBS, SUCLG2, UPF2, SYN1, CPEB4, FBXO15, SLC39A11, GNAS, PRKCB, GALNT13, UBR7, GGNBP2, NACC1, MTR, DPYSL3, ANK3, CPZ, ZSWIM6, RAC1, HRAS, ANKRD11, UBE3A, CUX1, MARK1, FAT1, SMC1A, UBA6, F13A1, SYN3, HNRNPU, CIBAR2, NRXN2, PDE1C, CIB2, MTHFR, CNOT3, CPT2, OTX1, DAGLA, CACNA1E, SRCAP, CCT4, AUTS2, USP9X, CNTN4, ATP1A1, SLC35B1, PCM1, BRD4, TRAPPC9, TRRAP, ABAT, GPHN, YY1, NLGN1, PDZD4, APBA2, ST8SIA2, PSMD10, RAB2A, PRICKLE1, CSNK1E, OTUD7A, NUDCD2, GRIN1, MCM4, GNA14, EP400, SF3B1, ACTB, RGS7, ATP2B2, CADM1, BTAF1, SHANK3, CIC, CAMK2B, APP, DPP10, MYO5C, MECP2, SLC33A1, DIP2A, ADNP, GRM4, PLAUR, YTHDC2, ASB14, PDE4B, SLC25A14, SNX19, SLC27A4, TAOK2, VASH1, SYT3, DPYSL2, DCUN1D1, DLG2, TMEM39B, PRODH, DEAF1, KIF21B, AHI1, MIB1, GAS2, NDUFA5, ZWILCH, DMD, SEZ6L2, SLC16A7, ADARB1, GAN, PER2, BRWD3, NIPBL, DNM1L, HTR1B, EPHB2, NTRK2, TOMM20, SPP2, APC, NCKAP1, CDKN1B, TBL1X, ELOVL2, SDC2, MAPK8IP2, TRIO, POU3F2, EXOC6, POMGNT1, BTRC, EHMT1, PRICKLE2, CREBBP, MYH10, PCDH8, LRFN5, CEP290, FABP5, RIMS3, ITSN1, STXBP1, PCCB, SOD1, HERC2, RNF135, CBLN1, GABBR2, KCNT1, ARHGAP5, GRIN2A, ALDH5A1, CAMK2A, SYNGAP1, SLC7A5, SERPINE1, SETD5, DGKZ, USP7, RERE, DYNC1H1, THRA, DLX1, GRID2, SMC3, NRXN3, SRGAP3, HTR2A, FOXP1, IL17RA, KCNMA1, PHF2, KHDRBS2, PREX1, PIK3R2, SCN7A, DIAPH3, RAI1, SMARCA2, SCP2, PSD3, CYFIP1, MYOZ1, CACNA1D, PPFIA1, TCF20, WASF1, PRR12, GABRQ, SAE1, CNR1, DMXL2, PHB1, LRRC4, CAPRIN1, JAKMIP1, LEO1, ARHGEF9, SPARCL1, LPL, FBXO33, GSK3B, SBF1, PER1, GLIS1, KCNJ10, MBD3, PECR, GRIK5, ILF2, GRIK4, KCND3, RORB, PTPN11, SCN9A, ANXA1, CTNND2, CRHR2, AFF2, KATNAL1, LAT, CD276, OPHN1, ADSL, CNTN6, ALG6, SCN8A, ADORA2A, DST, YEATS2, CAPN12, HCFC1, ADCY3, MEIS2, CHD5, SLC4A10, SON, GAD1, NLGN3, PTEN, POU3F3, SNAP25, DYRK1A, TNRC6B, WDR26, PCDH11X, SCN1A, RPS6KA2, FOXP2, GUCY1A2, SMARCA4, SATB2, ARID2, PRKDC, ROBO1, MEGF11, CDH10, CDH22, XPC, DAPK1, ADK, SLC29A4, P4HA2, KCNB1, LZTS2, POGZ, CHD7, DLG4, SLC25A24, AFF4, NLGN2, AGAP2, SLC38A10, GLRA2, UPF3B, GPR85, SLC16A3, CACNA1C, SCN5A, TERF2, MYO9B, MBD6, CHD2, ATP6V0A2, GABRA5, EFR3A, GPX1, ATXN7, GRIA1, TSC2, STX1A, HIVEP3, SYAP1, CLSTN3, BCORL1, CNGB3, OGT, HNRNPH2, BRCA2, DLGAP2, DLX2, BRSK2, ARX, HYDIN, KIF5C, LAMC3, ICA1, PRKAR1B, GABRA4, REEP3, DPP4, SLC30A5, TAF1C, PTPRC, TPO, MDGA2, RPL10, SH3KBP1, BCL11A, EP300, XPO1, ELAVL3, PRKCA, DMWD, HDAC8, MAP2, UNC13A, CDH9, EPHB6, PRPF39, SLC25A12, LRPPRC, DRD2, SET, SHANK2, DVL1, DLL1, ST7, TBC1D23, NAV2, SHANK1, SLC35A3, NIPA2, CACNA1I, ASPM, RALA, DSCAM, CACNA1B, TUBGCP5, PTPRT, CDH11, LMX1B, ZBTB16, DHX30, STAT1, NEFL, KIF13B, RPS6KA3, NTNG2, KCNC1, BCKDK, PCDHA5, CDH8, UBL7, ACTL6B, STAG1, SLC1A2, EXOC5, PCCA, FABP3, EIF4EBP2, NR4A2, RIT2, PCDH19, CLASP1, ARID1B, GSTM2, DPP6, TERT, AP1S2, JMJD1C, IL1RAPL1, CCDC88C, GRIN2B, PLXNB1, ZBTB20, HDAC4, NTRK1, DCX, PSMD12, ATRX, MYO16, CC2D1A, PTBP2, CACNA1A, KIRREL3, ARHGAP11A, SGSM3, DCTN5, RAD21, SIN3A, ZFYVE26, AGBL4, ACTN4, GABRA1, APBB1, AGTR2, CACNA1H, SLC6A1, NRP2, UBE3C, DLGAP3, PPP2R1B, MBD1, KCNQ2, RNF38, ADSS2, VLDLR, MAGEL2, GRIA2, ITGA4, MED13L, CACNA1G, EEF1A2, TRPC6, LIN7B, GSN, NCOR1, NAALADL2, KLC2, DLGAP4, CACNA2D3, MYT1L, PTPRB, DOLK, RB1CC1, POLA2, MAPK3, FHIT, FABP7, ADCY5, CD38, NSD1, NR2F1, VAMP2, NEO1, SLC7A3, DNMT3A, MEMO1, DMPK, DPYD, PLXNA3, ARNT2, FBXO11, SLC12A5, NTRK3, USP45, IQSEC2, LRFN2, DVL3, RANBP17, SLC22A15, SETBP1, MSN, MTF1, NUAK1, ASH1L, ATP1A3, GABRB1, PTK7, PHRF1, ANKS1B, ERG, HDAC6, EIF4E, ASMT, PPP2CA, LRP1, TSC1, FGD1, DNAH10, USP15, GLO1, DPP3, MAOA, CHD3, STXBP5, PACS1, CADPS, SND1, PCDH10, SNX14, CSNK1D, CD44, OFD1, ELAVL2, NRG1, MSR1, PAPOLG, CD99L2, FLT1, APH1A, GRIK3, MNT, CDC42BPB, SNX5, ESRRB, GIGYF1, SPAST, ATG7, DEPDC5, PBX1, GRID1, MTX2, NOS1AP, PPP2R5D, CTCF, SMG6, ZSWIM5, ANK2, NEGR1, GTF2I, DDX3X, GRIK2, CMIP, GRIP1, SLC6A8, KCTD13, WDFY3, CUX2

Column: Table_12.xlsx-S12E-Unnamed_1
Caption: studies of three other psychiatric disorder models and human subjects with ASD (Figures 9B–F, **Supplementary Tables 12**)  Click here for additional data file
Genes (49): ASPM, BRD4, UBA6, ANXA1, DMXL2, USP45, FRMPD4, RERE, PHRF1, SLC7A3, FBXO33, YY1, PHIP, BTAF1, INTS6, DLGAP1, CCT4, CDC42BPB, ATP1A3, SIN3A, ARID1B, SHANK2, SMAD4, UBE3A, WDR26, CUL7, SRCAP, BIRC6, EHMT1, KDM5B, HDC, CAPN12, ATRX, PIK3CG, SHANK3, STXBP5, SYNGAP1, TAF1, ALDH1A3, OTUD7A, PACS1, DMD, USP9Y, DEPDC5, TBC1D31, SHANK1, MED12, CYFIP1, SBF1

Column: Table_12.xlsx-S12E-Unnamed_2
Caption: studies of three other psychiatric disorder models and human subjects with ASD (Figures 9B–F, **Supplementary Tables 12**)  Click here for additional data file
Genes (53): BTAF1, KDM5B, ARID1B, SLC7A3, DEPDC5, INTS1, ASPM, ATRX, SHANK1, CCT4, SHANK2, UBE3A, CAPN12, SMAD4, TRIP12, BRD4, WDR26, PHRF1, PACS1, OTUD7A, USP45, SIN3A, DLGAP1, RERE, CDC42BPB, UBA6, TAF1, EHMT1, DMXL2, CYFIP1, PIK3CG, STXBP5, PHIP, FRMPD4, TBC1D31, ATP1A3, FBXO33, HUWE1, SRCAP, BIRC6, ANXA1, DMD, USP9Y, NF1, SBF1, SYNGAP1, ALDH1A3, MED12, YY1, HDC, INTS6, SHANK3, CUL7

Column: Table_12.xlsx-S12F-Table_S12F_Mouse_FMRP_target_list_1_Darnel_et_al_2011_Lombardo_et_al_2018
Caption: studies of three other psychiatric disorder models and human subjects with ASD (Figures 9B–F, **Supplementary Tables 12**)  Click here for additional data file
Genes (777): NWD1, EIF4G1, NRXN3, AGAP1, GRIN1, TRAPPC10, PLXNA2, PITPNM1, STRN4, FBXL19, LRP1, DISP2, SLC4A4, MAST2, ZC3H4, AFF3, DLGAP1, MBP, GBF1, PTEN, MTSS2, ASH1L, GNAS, ARID2, MAP2, BLTP3B, ATP5F1A, CHD3, DLGAP2, PLD3, GAS7, HCN2, LHFPL4, CKAP5, TBC1D9B, TSPOAP1, RTN1, PPP2R5B, KALRN, RYR2, UBR3, HEATR5B, EML2, CAMKK2, ADGRB1, PCDH1, MYO18A, XPO7, SPEN, EIF4G3, CUX1, TRRAP, SYNE1, MAPK8IP1, ZNF462, FRMPD4, ATP6V1B2, FAM120A, PCDH9, HSP90AB1, SPTBN1, TTYH3, DPYSL2, RALGAPA1, FCHO1, AGPAT3, ANK1, ADARB1, AAK1, CHD5, ZNF365, EHMT2, SUPT6H, MAP1B, B3GAT1, HIPK3, SHANK2, PIP5K1C, CDK5R2, SCN8A, ATG2A, AKAP6, STK25, USF3, DLGAP4, SYT1, RPTOR, BIRC6, PTPRG, KIF1A, KIF21A, MAPK4, TOGARAM1, DOT1L, MAPK1, SOBP, RHOB, AGO1, TULP4, ANKRD17, NRIP1, DNAJC6, MAP4, MYT1L, PPARGC1A, TNKS, UBE2O, ICE1, WDR13, RAPGEFL1, KAT6A, SH3BP4, RPH3A, MIB1, TTBK1, SECISBP2L, MMP24, FAT1, TRPC4AP, APC, GSK3B, SLC6A17, UBA1, RERE, NCAM1, MED14, DMWD, APC2, CLEC16A, PLXNB1, SLITRK5, MAP1A, CACNB3, ZNF704, FSCN1, ZCCHC14, GLUL, ATP1A1, SLC12A6, DGKZ, SAMD4B, UNC5A, SPRED1, DLG2, ATF7IP, CRTC1, ATP1B1, CLCN3, NAV3, SEPTIN3, SGSM2, IGSF9B, CAMTA2, BAZ2A, BCL9L, PIKFYVE, AUTS2, AGAP3, STOX2, HIVEP1, TPPP, ARHGAP21, RASGRF1, IRS2, HIPK1, PTPRN2, ENC1, POLR2A, PITPNM2, NRXN1, NPTXR, FRY, FASN, DCTN1, SMARCC2, CLIP3, CLTC, SYT7, IPO13, PTPRJ, HK1, ANK3, BRD4, SLC4A8, ZFHX2, ELFN2, PCDHGC5, TRO, SRCIN1, TNK2, CPE, GNAZ, GTF3C1, PPP6R2, RALGAPB, SPTBN2, CHD4, BRSK2, RTN4R, FKBP8, DLGAP3, INPP4A, BSN, ULK1, SMPD3, DIP2A, SLC6A1, AP2A2, PTPRS, JAK1, WASF1, HMGXB3, SORT1, HIVEP2, AP1B1, UBE3C, NR2F1, LRP8, GPRIN1, GPAM, ZEB2, CADPS, CDC42BPA, CPLX2, BLTP1, PACS1, TNRC6B, CDKL5, APP, NCOA2, AFF4, ZFR, NCKAP1, ARVCF, ARFGEF1, MAP4K4, ARHGAP32, ARHGAP39, CAND1, RAPGEF1, USP22, TTC3, ITPR1, ZSWIM8, APLP1, DOCK9, ATP6V0A1, NACAD, PLP1, OLFM1, KCNH3, KCNQ2, TRIO, UNC13A, ELMO2, ARHGAP23, PCDH7, TTBK2, PLCH2, PTCH1, SPIRE1, DLG4, PRKCE, SRGAP3, TTYH1, MAGI2, COBL, SLC17A7, PUM2, PLXNA4, WWC1, SYN1, TRIM9, EP300, PHF12, TCF25, RC3H2, GRIK5, PTK2, DOCK3, ANK2, LLGL1, ARHGEF2, LARS2, R3HDM2, KIF5A, ARID1B, PCDH10, ATG9A, SAP130, DLC1, VPS41, THRA, TNS3, PKD1, SETD5, TNPO2, TRIM37, KLHL22, TUBB4A, RELN, FBXL16, CASKIN1, PDS5B, EIF4G2, PCNX3, DTX1, CBX6, RC3H1, INTS1, DENND5A, TRIP12, MGAT5B, IPO5, SHANK1, TBC1D9, PAK6, SRRM2, SPTAN1, CHD6, ATP9A, TENM4, CDK16, VAMP2, TCAF1, ALDOC, AGO2, UNC13C, FAM171B, PDE4B, KCNT1, PDZD8, CPT1C, PHYHIP, AJM1, SLC4A3, KCNB1, ATMIN, KCNC3, AREL1, SYNJ1, BMPR2, ATP2A2, MADD, KCNH1, SHANK3, ABCA3, SORL1, ARHGAP20, MYH10, NEURL4, ARHGEF7, GRIN2B, DICER1, PTPRF, DIDO1, KIF5C, KLC1, ZNF521, ACTB, PER1, ZER1, SNPH, ULK2, BLTP2, ATG2B, SIPA1L3, LRRN2, DOCK4, CIT, TLE3, DST, BPTF, CUX2, DDX24, GNAO1, UBAP2L, PPP2R2C, IDS, GRIK3, RAP1GAP, AGAP2, TMEM132A, EXTL3, PFKM, STXBP5, HDAC5, LRRC41, ARPP21, KDM6B, CNP, COPG1, ATP2B2, GPR158, SEZ6L2, MED13L, TSPYL4, WDR6, BAP1, KDM4B, NISCH, PRPF8, NFIC, PHLDB1, SLC25A23, MTMR4, NLGN2, PCNX1, TAOK2, LINGO1, TCF4, NHSL1, MRTFB, NGEF, APBB1, EEF1A2, HIPK2, CDK5R1, CABIN1, UBE3B, ZHX3, TMEM151A, HCFC1, SEC23A, ZNF106, ATXN1, TAOK1, NRGN, PCLO, RAP1GAP2, GNAL, PGM2L1, ARHGEF11, GTF3C2, TLN2, ATP1A3, CUL9, SPTB, PI4KA, DSCAM, ARNT2, SKI, EPB41L1, SORBS2, STXBP1, NCOR2, TSHZ1, CLASP1, TNIK, SALL2, SLC8A1, ADGRL3, ARRB1, SEC16A, PRRC2A, ADAP1, CIC, PRICKLE2, PPP6R1, ZMIZ1, KMT2A, ADNP, IRF2BPL, EPN1, MAST4, NDST1, NF1, USP5, ANKRD52, ANKRD11, MED16, DIP2C, PRKCB, NCOA6, MAN2A2, RASGRP1, HDLBP, CACNA1A, PPP2R1A, NTRK2, CRMP1, CAMTA1, ARHGAP44, LPIN2, CAMSAP1, GIT1, RAPGEF4, MYCBP2, CACNA1E, SPEG, HTT, CCSER2, DNM1, APOE, TANC2, AP2A1, NBEA, PLXND1, MYO16, SV2A, MAPKBP1, RGS7BP, ADGRB2, CDK17, TRPM3, DLG5, CACNA1B, SLC22A17, PPM1E, ZBTB18, RALGDS, NCOA1, MON2, EMC1, CACNA1I, RIMBP2, CTBP1, FAM91A1, PCNX2, MARF1, AHDC1, XPO6, SIPA1L2, CDC42BPB, ITSN1, DIP2B, ACO2, PRKCG, FAT2, FAT3, DAB2IP, LARGE1, VPS13D, ARHGEF12, PRR12, SGIP1, ABCG1, PDE8B, SREBF2, PLEC, GPM6A, AGRN, PLXNA1, ADCY1, BRSK1, NSD1, CACNB1, HUWE1, PKP4, NAV1, PHF20, KCNA2, ATN1, HDAC4, DAPK1, GRM5, MICAL2, LMTK1, NPAS2, WNK1, GNB1, RUSC1, SPRN, KCNMA1, R3HDM1, OXR1, RIPOR1, SLC8A2, KMT2E, JPH3, PTPRD, ARHGEF17, SMARCA2, MAP3K12, BAG6, CAMSAP2, ARHGEF4, ABCA2, DCLK1, TRIM2, SPAG9, DCAF6, PLCB1, AGTPBP1, SBF1, ARAP2, ACLY, SYNGR1, NEURL1, PINK1, ATP13A2, PTPRT, KCNQ3, RAPGEF2, KDM5C, MACF1, CEP170B, UBR5, HIVEP3, SIPA1L1, BCR, PTPN5, SPHKAP, TMEM151B, FOXK2, DYNC1H1, GPR162, CLSTN1, DOP1B, CHD8, CHN1, CLASP2, C2CD2L, CELF5, DHX30, KNDC1, GRK2, PCDHAC2, TENM2, LRRC8B, NDRG4, PREX1, ADCY5, UBQLN1, AMPH, ARID1A, CHST2, ZC3H7B, DTNA, SCAP, RHOBTB2, SLC24A2, SASH1, NSF, PRRC2C, CAMK2N1, ARHGAP33, KIAA1549L, NAV2, AKAP9, ATP6V0D1, SLC1A2, NCS1, ATP5F1B, TMEM63B, ZFYVE1, PPFIA3, TMEM8B, NLGN3, SON, EPHA4, MBD5, LRP3, TRAK2, WDFY3, FAT4, PRRC2B, IQSEC3, TSC2, CACNA1G, MAPK8IP3, ADD1, PJA2, PPP3CA, DDN, ARFGEF3, MAGED1, WNK2, FYN, DAGLA, JPH4, EP400, ASPNAT, MTOR, DUSP8, HNRNPUL1, DZANK1, PACS2, CHN2, IQSEC2, LRRC7, GABBR1, PTK2B, ZNF827, CREBBP, NTRK3, TIAM1, TRIM3, REV3L, TMOD2, BCAN, HERC1, SNAP25, NSMF, PDE2A, KIF3C, CELSR2, MTCL1, MAP7D1, SLC12A5, AP3D1, NUP98, EGR1, CYFIP2, DMXL2, ALS2, MAST1, KIF1B, PREX2, MTCL2, MFHAS1, KIFC2, SPARCL1, CKB, MYO5A, SMARCA4, ARHGAP35, SYNPO, USP32, NCDN, GCN1, APBA1, PSD, KCNH7, EEF2, GRIN2A, TEF, ABR, LMTK3, PIGQ, MED13, DIRAS2, NRXN2, MEF2D, NFIX, NEDD4, FOXO3, PRKACB, SETX, OGDH, KIF21B, CELSR3, GRAMD1B, EHMT1, LRRC4B, ATP1A2, KCND2, QKI, IPO4, FHIP1B, BRINP2, GRM4, NCOR1, GABBR2, PTPN11, MINK1, USP9X, KMT2C, PDZD2, SEPTIN5, ZMIZ2, SEC14L1, MYO10, YWHAG, SCN2A, AKT3, UQCRC1, CTNND2, ZNF536, UBQLN2, CPLX1, ZIM2, LMTK2, PUM1, FBXO41, DOP1A, DPP8
